Paper: PMC8638147
Gene lists read by software from the paper's tables and supplementary files (Rummagene). Names were converted to human gene symbols, whatever the organism studied; row order is not kept.

Column: 13046_2021_2179_MOESM7_ESM.xls-Sheet1-Unnamed_1
Caption: resulted in the maximal influence on the expression of 1697 genes. The expression of 12**4**  Additional file 7: Supplementary Table S4. The target genes were co-targeted by both BUB1 and STAT3
Genes (11): BUB1 CHAF1A CKAP2L E2F3 GAPDH KIF18B LHX1 NFATC2 POLQ POU5F1 SPC25

Column: 13046_2021_2179_MOESM6_ESM.xls-Sheet1-Unnamed_2
Caption: A total of 56**3**  Additional file 6: Table S3. A summary of differentially expressed gene lists in 5637 cell transfected with si control and si BUB1
Genes (408): AASS ACACA ACE ACSS2 ACTL6A ACVR1C ACVR2B ADAM10 ADAMTS9 ADAP1 AHCYL2 AIMP2 AK7 ALCAM ALG14 AMBRA1 ANK1 ANKMY2 ANLN ANXA1 AOC3 AP2B1 APPBP2 ARGLU1 ARHGEF18 ARL15 ARMC10 ASNS ASPH B4GALNT1 BAG2 BARD1 BCAS3 BEST1 BHLHE40 BMAL2 BRSK2 C18orf54 CABP1 CALD1 CAPN2 CAPN8 CAPRIN1 CARD6 CBX4 CCDC68 CD109 CD200 CDCA7 CENPF CEP152 CFDP1 CHAF1A CHCHD6 CHD2 CHODL CHST6 CIITA CKAP2L CLDN1 CLIC5 CLNS1A CLU CMKLR2 COL13A1 COPG2 COPS2 CORIN COX18 CPEB2 CPNE1 CPPED1 CPS1 CREB5 CSAD CSNK2A2 CTNNA1 CTNNBL1 CTSS CUX1 CYP2J2 CYP39A1 DAP DCAF16 DCP1B DCTN4 DDX60L DENND11 DENND1A DENND2B DHRS2 DIAPH1 DIAPH3 DLGAP4 DSN1 DYM E2F3 ECT2 EEF1G EEFSEC EIF1 EIF2AK1 EIF2B3 EIF5B EMILIN2 EML6 EMP2 EPB41L3 EPHA1 EPHB2 EPN2 ETFDH ETV1 ETV5 EVI5 EXO1 EXOC4 FA2H FAR1 FBXL14 FBXL4 FBXO41 FBXW8 FGGY FJX1 FLVCR1 FOSB FOXP1 FSTL4 FTO FUT8 GALNT1 GBP2 GCH1 GCLC GFM2 GJA5 GLCCI1 GLDN GLS GPHN GPI GPR160 GRAMD1C GRIN2B GTF2F2 GTF2H1 HAS2 HDLBP HES1 HEY2 HGSNAT HHIPL1 HLF HM13 HMGCR HPS3 HS6ST3 HSD17B12 HSPA4L HSPB3 IFITM1 IFT122 IGBP1 IL15 IL1B IL21R IL4R IL6 INO80C IQCK IREB2 ITGA2 ITGA3 ITPR2 ITPRID2 JAK1 KCMF1 KCNH5 KCNK9 KCTD15 KDM4B KDM5B KHDRBS1 KIAA1217 KIF15 KIF18A KIF18B KLF2 KLF4 KLHL25 KLHL31 KLK5 KRT10 LGI2 LHPP LHX1 LIMCH1 LIPG LMO7 LNX2 LRATD2 LRP1 LRP8 LSAMP LY75 LYRM4 MAF MAML3 MAN1C1 MAP2 MAP2K5 MAPRE1 MAST4 MBOAT2 MDFIC MED6 MEIS2 MGAT4A MGAT5 MICAL2 MINK1 MMP15 MNS1 MRM1 MRPL3 MSI2 MSX1 MYEOV MYH15 MYO9B NACC2 NAPA NBPF1 NCAPG NCAPG2 NEK10 NFATC2 NFIA NKX2-3 NLRC5 NMNAT3 NOG NPR2 NR2F1 NR4A2 NRXN3 NT5E NVL OAS2 OCLN OLA1 OPA3 OXSM PANK3 PASK PCBD2 PCCA PDE4B PDIA4 PDZD2 PFKFB2 PGBD5 PHF14 PIGN PKHD1 PKP1 PLA2G4A PLA2R1 PLAT PLEKHF2 PLIN4 PLOD2 PMS2 PNPLA3 POGLUT3 POLA2 POLE POLQ PPFIBP1 PPM1D PPM1F PRKAA2 PRKAR2B PRKG1 PTK2B PTN PTPDC1 PTPN2 PTPRG PTPRR QTGAL RAB11FIP2 RAB3IP RAB4A RACGAP1 RAD51AP1 RAD54B RASGRP3 RASSF5 RASSF6 RASSF8 RBAK RBM39 RCAN2 REEP3 RFC3 RFX2 RGS3 RHOB RIN2 RND1 RNF185 RSPH3 RTKN2 SCARA5 SEMA3C SEMA5A SEMA5B SEMG1 SERPINB7 SERPINE2 SH3RF1 SHC3 SHMT1 SIAH1 SIRT1 SLC22A15 SLC25A18 SLC26A9 SLC29A3 SLC35B1 SLCO1B3 SLCO3A1 SLU7 SMPD3 SND1 SNED1 SNX24 SPAST SPATA17 SPC25 SPEF2 SPEG SPTB ST6GALNAC5 ST8SIA1 STAMBPL1 STK10 STK32A STRBP SULT1A1 TAF1A TATDN1 TBPL1 TESK1 TFRC TIAM1 TIMM9 TLE4 TLK1 TLR6 TM4SF1 TMC5 TMEM120B TMEM132B TMEM135 TMEM170B TMEM41B TMEM51 TNFRSF9 TNNT2 TOX2 TP53BP2 TP63 TRA2B TRAF3IP2 TTC22 TTC27 TULP3 TXNRD1 UBP1 UGT1A6 USP42 UVRAG VPS26A WDR25 WDR70 WNK4 XAF1 XRCC1 ZCCHC7 ZFAND2A ZNF2 ZNF267 ZNF274 ZNF277 ZNF302 ZNF385D ZNF488 ZNF618 ZNF652 ZNF664 ZNF703 ZNF780A ZNF783 ZRANB3 ZWINT
